Source: Rummagene, which extracts columns of genes from supplementary tables. Genes are given as human symbols even where the study used another organism, and not in the table's order.

Genes (457): CUL9, CPN2, BPTF, NNT, MYH7, KAT6B, C11orf96, KDM5A, ZFR2, PAX8, SETDB2, SIK3, BMAL1, TPCN1, RPRD1A, PRLHR, RUBCNL, MSL1, FRYL, FARSB, CCDC40, CDH2, KPNA4, ABCC2, GRIA3, CCBE1, TESK2, PRKG2, MTERF3, ANKRD63, FREM1, FOXB1, CABIN1, DVL3, ZDHHC9, SUCLG1, ABCA13, MAP3K14, SZT2, HDIP1, DHX30, SMURF2, EDIL3, AMBRA1, PKD2L2, SNRNP48, MYOZ2, MFHAS1, HMCN1, NBPF3, ORC5, COL7A1, PLXNB1, SLC7A7, CDH4, ASMTL, NACAD, ATP11B, ADAMTS8, ANKRD6, EML5, HUWE1, LMNA, QPCTL, PFKFB2, AURKB, STAT6, MACF1, TMEM72, WLS, TMF1, PDCD10, GALNT10, LRRC9, KIF5C, FUOM, HSPG2, UBAC2, HCK, ITGA3, ANKRD16, FILIP1, BMP1, RRAD, FRMD3, SLC2A9, UQCRC2, ACACB, CHLSN, NAV2, NT5C2, FBXO38, TRIM69, ANPEP, PITPNB, BRINP3, ANGPT1, INF2, NUP155, LZTS2, CARMIL3, AFG3L2, PNMT, REST, TMEM255A, TMTC2, ALOXE3, DIP2C, SLC15A4, AKAP13, BGN, FMOD, EEF1B2, ZEB1, STRN, SINHCAF, CLCN3, CERS5, EFHD2, P4HTM, SLC11A2, HS3ST3B1, ABLIM1, HIF1AN, DSCAM, DLG2, MYH1, DNAH14, HPCAL1, RPS2, POU2AF1, NXN, SYT16, PAFAH1B3, DDHD1, CEP295, NEDD4, SUPT16H, METTL27, APPBP2, FNDC1, CACNA1S, SORCS3, KATNA1, EBF2, CRYM, CDR2, MDGA1, RARA, PABPC4, EFR3A, EXOC7, PSMC4, KDSR, HSPA9, LOXHD1, CADM1, ERC1, WHRN, GAD1, KLHDC1, MEN1, MSANTD1, ADGRV1, ACBD7, SULT4A1, TMC5, MCAM, COL3A1, RABGAP1L, PCSK5, STK38, PFKFB3, GLUD1, COPE, ECEL1, XXYLT1, IRF6, PPP2R5D, SLC44A5, ILF2, PPP1R12A, NPR2, USO1, TECTB, LATS2, GABRA5, CCDC15, LRRC14, PLXDC2, AXL, POU2F1, ABHD11, EPS15L1, OPA1, SLC12A3, DONSON, ERRFI1, CSNK1E, RAET1G, CSE1L, COMMD4, TENM2, SLC16A12, SLC6A8, ELAPOR2, BLMH, CNTNAP5, SSBP1, ANO10, SMARCC2, PPP3R1, OLFML2A, PSEN2, SGMS2, STK32C, NELFB, WDR87, CDH13, PRMT3, DHX34, LRRC57, EXT2, GTF2IRD1, GSC, EEA1, PGF, GDPD3, CHST6, TSPOAP1, EXOC2, CRK, AOPEP, RAB5C, RAB17, OGT, ZFHX3, GOLGA3, MYLK4, ACACA, NUP42, CRADD, FMN1, SV2C, ERF, LDLR, PHF23, PSAP, ZNF512, EEF2KMT, BMPR1B, GPR149, SLC22A23, FSTL1, VLDLR, CEP85L, TRAPPC12, COL27A1, ZC3H3, TCIM, ZNF366, OPN4, YIF1B, MVP, GSN, DDX6, NOTCH1, PLK3, CREB5, LTV1, BIRC6, ZNF879, SCAPER, WNK2, ITFG1, EIF2AK4, GON4L, SRGAP1, RIMBP2, MYL6, MAPK14, ATP1B1, RPS3, GSS, RUVBL1, DTNB, LRRCC1, NAGLU, DAAM1, ADA, ZDHHC1, GABRB1, SSX2IP, B4GALNT1, SLC39A10, ATP2B1, PTBP1, MTSS1, ZNF385B, APEX1, HTRA1, PLXNA2, CWC25, LRRC17, ABCA2, BAZ1B, MYO1E, EIPR1, JPT1, WIZ, CLASP2, ANK3, BCAR3, PTPRF, HERPUD2, RNF130, TRDN, PSMC1, ATRNL1, MYOF, IGFBP6, LUZP2, ZFPM1, ACVRL1, MAPK8IP3, COL24A1, PIGG, KLHL38, MLH3, IGF2R, STXBP6, CAPZA2, HIVEP2, HS1BP3, SNX27, KNTC1, ZSWIM8, NAV3, PTPRU, CD300E, MDC1, NECAB3, SRC, DLGAP4, CCAR2, TNNT2, BACH2, CLTC, HK1, MYH10, TRIP10, ACLY, SLC38A7, INTS5, DLL4, NDUFS1, GDF2, DST, BLTP2, IPO13, ZC2HC1A, ADH5, MYO5B, CFAP70, LSM12, IQGAP1, TRPS1, NLRC3, ELAVL4, ASTN1, ENC1, FGFRL1, TOPBP1, RDH13, SPARC, GNS, HNRNPAB, EIF2B4, ISCA1, COG2, DOCK1, TMCC2, ADI1, TBC1D32, TAF6, SUCLA2, RHO, MDN1, CNGA3, ITGB5, CAPN5, MIDEAS, ARIH1, ABCG2, LRRC7, TDRKH, C1QTNF9, COQ8A, XPR1, DNAJC17, CELF5, TMEM33, RNGTT, SNRPN, ACTN3, PTPRO, RSPO2, STK36, MCTP1, EYS, BTN1A1, GRIP2, UBE4B, ANKRD1, PSMD7, CPEB2, DNM3, NUP88, NR1D2, GRID2, EDC3, PPP1R37, METRNL, LRRN3, PCDH8, GFRA2, CREBBP, SLC48A1, PRODH, PKP4, LRPPRC, PTPN23, CACNB2, CBL, COL11A1, EDN2, USP6NL, EDN1, ACOXL, CHMP4B, CASKIN2, CNFN, ZFP2, CABP1, SYT9, GPR157, ZMYM4, VPS72, DOCK5, MED13L, PLCE1, LAMA5, SLC4A1AP, NPR1, MPZ, SERPINF1, EVI5L
Column: EVA-9-1285-s002.xlsx-Supplementary_Table_S3-Unnamed_26
Caption: Click here for additional data file

Genes (458): BRINP3, MYH4, ZSWIM8, LAMB1, ZC2HC1A, ERRFI1, MFHAS1, GRIP2, QPCTL, KAT6B, TDRKH, BMP1, ALOXE3, B4GALNT1, RAD54L2, TECTB, CCDC18, RHO, TRIM16, AOPEP, NAGLU, LECT2, POU2F2, ENC1, KDSR, HK1, NT5C2, NELFB, TMCC2, CNTLN, MAPK8IP3, CNTNAP3B, FILIP1, FRRS1, SUPT16H, ADH5, SLC2A9, SYNGAP1, ZC3H3, DAAM1, USP6NL, RPS3, DNAH9, ANKLE1, SIK3, RRAD, FMOD, GDF2, ERC1, IL12B, STRN, LRRC17, EDN2, POLR1G, GABRA5, SLC39A6, OGT, CASKIN2, XXYLT1, FGFR2, ZNF512, CSE1L, NECAB1, DDHD1, GOLGA3, KPNA4, FUOM, SNX27, DTNB, CPEB3, IPO13, GRIA3, NAV2, ASTN1, FSTL1, SNRNP48, RAB5C, CAPZA2, GRID2, P4HTM, CADM1, TPCN1, PABPC4, KNTC1, ACACB, HDIP1, ZEB1, MACF1, BAZ1B, HIF1AN, SORCS3, FREM1, CCDC15, DNAJC17, EFR3A, NDUFS1, HINT3, CREBBP, LATS2, CDH4, TMPRSS6, PDCD10, LRPPRC, CPN2, HMCN1, NR1D1, NLRP1, MSL1, TMEM33, VLDLR, METRNL, CHST6, AFG3L2, PTPRO, METTL27, EEA1, PIGG, UBE4B, PRLHR, RNGTT, HS3ST3A1, MAPK14, PCSK5, CUL9, HUWE1, GSS, GDPD3, HMGXB3, CABP1, KDM5A, ZFPM1, ANK3, CEP70, SGMS2, CABIN1, DONSON, RABGAP1L, HSPA9, CELF5, GPR157, TMTC2, SLC22A23, GALNT10, ABLIM1, MCTP1, CWC25, HCK, PTPN23, INTS5, WIZ, MYOZ1, ACTN3, DNAH6, RPRD1A, KIF5C, CCBE1, LRRC57, RAB17, ANGPT1, FAM184A, PKP4, SUCLG1, ATP2B2, SLC6A8, CARMIL3, AXL, ZNF385B, ABCG2, CEP85L, BMAL1, ORC5, TCIM, EEF2KMT, ZDHHC17, GSC, PNMT, CD300E, UBAC2, PLK3, FGFRL1, TNNT2, MAP3K21, PLCE1, POU2AF1, CBL, CLASP2, MARF1, TESK1, VEGFA, SV2C, ZSCAN29, DSCAM, TOPBP1, LAMA5, MAGI3, ITFG1, TRAPPC12, MTERF3, ACOXL, PHF23, ATRNL1, SSBP1, NPR1, RUVBL1, OPA1, XYLB, CRADD, SLC48A1, FOXB2, PTPRF, HERPUD2, EPS15L1, SUCLA2, PPP1R37, MYOF, RARA, NUP88, PRKG2, CLTC, ARRDC3, EEF1B2, CLMP, EDC3, SPARC, ANKRD6, EBF2, ANKRD1, MYO5B, CEP295, PLXDC2, GPR149, SERPINF1, DLGAP4, JPT1, GAD1, MSANTD1, GSN, COL27A1, IGF2R, NAV3, XPR1, SULT4A1, VPS72, NUP155, EIPR1, SLC15A4, ATP1B1, HS1BP3, TARBP1, ELAPOR2, DIP2C, ADAMTS8, PTPRM, CACNB2, KLHDC1, PLXNA2, AKAP13, SNRPB, NLRC3, SLC7A7, KIAA1549, GTF2IRD1, FBXO38, ADGRV1, STK32C, COL9A1, COL24A1, SLC16A12, MYLK4, MCAM, LSM12, PAFAH1B3, ADA, FRMD3, VPS37D, TTBK1, ERF, CCDC40, LTV1, COG2, PFKFB2, EIF2AK4, MIDEAS, ECEL1, PSMC1, ZDHHC9, EDN1, ANPEP, CDR2L, CACNA1S, PLEC, AURKB, EXOC7, UQCRC2, PTBP1, PITPNB, ANKRD63, STK36, PAX8, NXN, ZMYM3, SRC, DLG2, PPP2R5D, TMF1, AMBRA1, BPTF, TCN2, STK38, CREB5, SH2D3C, ACACA, IRF6, SZT2, TMEM255A, REST, BACH2, LMNA, SLC44A2, ANO10, LRRN2, GNS, CDH17, KLHL38, PRODH, ANKRD16, YIF1B, MFGE8, WLS, TMEM72, TAF6, CSNK1E, SLC11A2, BLMH, COL7A1, SMARCC2, CAPN5, FRYL, GLUD1, MYH10, ZNF227, PCDH8, TRIP10, USO1, SYT9, MTSS1, PRMT3, ITGA3, ABCA2, PSMC4, ILF2, APPBP2, SMURF1, TWNK, CLCN3, CDH2, BLTP2, TMC6, FNDC1, DLL4, MYL6, RSPO2, GABRB2, NUP42, SSX2IP, RPS2, ATP11B, EXT2, MYO1E, MYCBP2, LDLR, EVI5L, MDGA1, SLC38A7, WHRN, BIRC6, TLCD1, ERMP1, CHLSN, KATNA1, MVP, PPP3R1, NOTCH1, LRRC7, DNM2, CRYM, DHRS13, SYNE2, LRRCC1, PSMD7, MLH3, COQ8A, HSPG2, FMN1, APEX1, ARHGAP19, INF2, TRIM11, SCAPER, EML5, TBC1D32, DDX6, ITGB5, DHX30, GFRA1, EFHD2, WNK2, HTRA1, DVL2, DST, ISCA1, SYT16, PPP1R12C, IQGAP1, ACLY, DBI, OLFML2A, PLXNB1, IGFBP6, NNT, BGN, ABHD11, MYH6, MPZ, PSEN2, CFAP70, CHMP4B, ABCC2, CRK, DHX34, SRGAP1, COL5A1, SINHCAF, DOCK5, KBTBD12, EXOC2, COMMD4, TSPOAP1, GON4L, STXBP6, MEN1, ASMTL, PFKFB3, RNF130, CNFN, LRRC9, ABCA12, MED13L, RUBCNL, ELAVL4, GBP3, ZNF366, STAT6, CDK2, CNGA3, FARSB, CERS5, NEDD4
Column: EVA-9-1285-s002.xlsx-Supplementary_Table_S3-Unnamed_27
Caption: Click here for additional data file

Paper: PMC5108219
